Paper: PMC4683778
Source: Rummagene, which extracts columns of genes from supplementary tables. Genes are given as human symbols even where the study used another organism, and not in the table's order.

Column: 12711_2015_Article_176.nxml--Trait
Caption: explained the highest percentage of genetic variation. Fifty annotated genes were identified (see Table **3**)  Positional candidate genes categorized by function for windows explaining the largest percentage of genetic variationBW21MED9MED15RNF113ADDX42MED31MRPL42BT22 & BT28KLHL22LIMD2STRADAKIAA0753PCGF5HECTD2USP22BW28-21PEMTCYB561KCNH6CCDC47MYL4SLC13A5PITPNM3BT20DDTCABIN1MIFSOCS2PPP1R3CCOPS3NT5 MRASD1CRKLMAP3K3DCAF7DigestibilityCRADDTNKS2BT22TXNDC17BT28-20
Genes (33): COPS3, MED9, DCAF7, KIAA0753, DDX42, PITPNM3, TXNDC17, STRADA, CCDC47, SLC13A5, SOCS2, KCNH6, MED15, PEMT, PPP1R3C, RNF113A, KLHL22, LIMD2, DDT, TNKS2, HECTD2, RASD1, MIF, MED31, MRPL42, CABIN1, USP22, CRADD, MYL4, MAP3K3, CRKL, CYB561, PCGF5
